Paper: PMC11445845
Gene lists read by software from the paper's tables and supplementary files (Rummagene). Names were converted to human gene symbols, whatever the organism studied; row order is not kept.

Column: 12891_2024_7795_MOESM1_ESM.docx-0-Supplementary_table_1_Detailed_overview_of_the_31_SNP_based_papers_included_in_the_review_13
Genes (12): CCN6, COL11A2, CX3CR1, GDF5, HOXB9, IL6, MMP24, NME8, PAPPA2, TGFB1, UQCC1, WIF1
